Gene lists read by software from the paper's tables and supplementary files (Rummagene). Names were converted to human gene symbols, whatever the organism studied; row order is not kept.

Genes (20): AHRR, ANPEP, ARRB1, ATP9A, AVPR1B, CNTNAP2, CPOX, CRTC1, CSRNP1, ETS2, F2RL3, GFI1, GNG12, GPR15, ITPK1, MYO1G, PRSS23, RARA, SMIM3, ZC3H3
Column: 13148_2018_543_MOESM1_ESM.xls-ST2-Unnamed_5
Caption: Table **1**  Table S1. Results of association of NE with cell type among current smokers by ethnic group. Table S2 The association results for smoking status, NE and CPD with DNA methylation levels for 55 most frequently replicated probes previously found associated with smoking status. Table S3 Association between DNA methylation and NE (p < 1 × 10−3). Table S4 Significant association between NE and DNA methylation (p value < 1 × 10−3 for any ethnic group). Table S5 The top canonical pathways and disease/disorders from the IPA analysis, stratified by race/ethnicity. (XLS 241 kb)

Genes (100): ACOT11, ACTR3B, ADGRL2, AFF3, AHRR, ANKS1B, AOPEP, ASCL1, ATG9B, ATP10A, ATP2A1, ATP8B3, BSND, CACNA1H, CASP7, CBLN2, CBLN4, CD46, CFHR5, CHAC1, CHLSN, CHMP4B, CLCNKB, CNN3, COL11A2, CPSF1, CRLF3, CTBP2, DCLK2, DDR1, DRAM1, ERICH1, ESR1, ETS1, FBXO31, FNDC7, FOXK2, FOXN3, FRK, FUBP3, GATAD2B, GFPT2, GLI2, GPR137B, GPR68, H2BC15, HECW1, HLA-E, INPP5A, KAZALD1, KCNQ1, LHX6, LY96, LYPD3, MLXIP, MTG2, MYH14, MYO1B, MYT1L, NECTIN3, OPRL1, PBX1, PCP4L1, PDCL3, PDE4D, PDZK1IP1, PPP1R12B, PTPRN2, PUS7, RARG, RDH10, RGMB, SDK1, SEC14L1, SEC14L4, SHANK3, SLC25A21, SLC36A3, SLC45A3, SLC7A9, SPATA33, TAFA5, TALDO1, TBX15, TIPE3, TMCO6, TMEM150A, TMEM79, TNFAIP8, TRPV6, TTLL6, VARS1, VARS2, VPS4B, VWC2, XXYLT1, ZMIZ1, ZNF324, ZNF487, ZNF764
Column: 13148_2018_543_MOESM1_ESM.xls-ST3-Unnamed_3

Genes (542): A4GALT, ABCA3, ABHD11, ACAD9, ACAP3, ACOT11, ACOT7, ADAP1, ADGRA1, ADM5, AFF3, AGO2, AGPAT3, AGPAT5, AGRN, ALDH5A1, ALOXE3, ALS2CL, AMPD2, ANKRD11, AOPEP, APBA1, APCDD1L, APLF, ARHGEF10, ARHGEF2, ARRDC3, ASAP2, ASB4, ASIC2, ASPSCR1, ATG16L2, ATG9B, ATOH8, ATP2A1, ATP6V0E1, ATP7B, ATXN2, AVIL, BAG3, BAG6, BAIAP2, BAZ2A, BCAR3, BCL9, BCR, BFSP2, BLOC1S2, BSG, BSND, BTBD7, C11orf21, C4orf51, C5orf58, C6orf47, CA13, CABP4, CACNA1G, CACNG6, CADPS2, CAMK2B, CAMTA1, CAPN10, CAPN12, CAPZB, CASZ1, CCDC137, CCDC142, CCDC34, CCNF, CCNT1, CDC42BPB, CDH2, CDK18, CDK2AP1, CDKN1C, CEP104, CEP170, CFHR5, CGGBP1, CHAC1, CHD1L, CHD4, CHERP, CHID1, CHLSN, CHST12, CHST6, CLDN16, CLDN19, CMTM3, CNPY3, COL11A2, COL13A1, COL18A1, COL5A1, COLGALT1, CORO2B, CPLANE2, CPSF1, CPT1C, CRABP1, CRAMP1, CREBBP, CRTAC1, CSK, CSRNP1, CTBP2, CTTN, CUEDC1, CUX1, CXXC5, CYB5D2, CYFIP2, CYP27B1, DAB2IP, DAXX, DBN1, DCLK2, DHTKD1, DIO3, DIP2C, DIPK2A, DIXDC1, DLEU7, DLGAP2, DLK1, DMRTB1, DMTF1, DNAAF5, DNAH17, DNAJB4, DNAJB6, DOC2A, DOK1, DOT1L, DPH6, DRGX, DSCAML1, DTNB, DUSP4, E2F3, EBF1, EEIG1, EGFL8, EHMT2, EI24, EMILIN1, EML5, EPHB1, EPHB4, ERAP1, ESR1, ETV3L, FAM114A1, FAM120A, FAM171A1, FAM193B, FASTK, FASTKD4, FBRS, FBXO17, FBXO31, FCER2, FERMT1, FGFBP1, FGFR2, FGFRL1, FKBP10, FKBP5, FNDC7, FOXK1, FOXK2, FOXN4, FOXP4, FUBP3, FUT2, GABRD, GAK, GAREM2, GFPT2, GFRA1, GGT6, GJC1, GLI2, GNA12, GNAI2, GNAO1, GNB3, GPATCH8, GPR3, GPR68, GPSM3, GRIN2C, GSDMD, GSG1L, GSN, H2BC15, H6PD, HCN4, HDAC4, HECA, HECW1, HERC2, HEXD, HEY2, HMCN1, HNRNPK, HOMER3, HOXA1, HOXB3, HPCAL1, HSD11B1L, HSF1, HSPG2, HYAL2, HYCC1, ID4, IFIT5, IFT56, IGF1R, INPP5A, INPP5D, INSYN2B, INTS5, IRF4, ITPK1, JAKMIP3, JAZF1, JPH2, JUP, KCNA1, KCNB1, KCNC3, KCNC4, KCNQ1, KCNS3, KCTD5, KDM3B, KIAA1549, KIF26A, KIF26B, KIFC1, KLF14, KLF16, KLHL29, LALBA, LGI4, LHPP, LHX4, LLGL1, LMTK1, LMX1A, LRP1, LRP8, LUZP1, LYPD1, MACROD1, MAD1L1, MAML2, MAN2B2, MB21D2, MBP, MCAT, MCF2L, MCF2L2, MCL1, MEGF6, METRNL, MGAT5B, MICA, MINDY3, MLKL, MLPH, MMEL1, MROH1, MRPL23, MTCL2, MTG2, MYH14, MYO19, MYO1B, MYT1L, NAA25, NAALADL1, NAIF1, NAMPT, NANOS3, NAV1, NCOR2, NDRG1, NDRG4, NDUFB6, NEDD9, NELFE, NEU3, NFASC, NFAT5, NFIA, NFRKB, NHSL3, NME8, NOS2, NOTUM, NPC1L1, NR2E1, NSD2, NTM, NTN1, NUMA1, NUP35, NUP93, NXN, OBSCN, ODAD2, P3H2, P4HA2, PACSIN1, PADI2, PAQR4, PAQR8, PBX1, PCBD2, PCDH20, PCNX3, PDCD6IP, PDCL3, PER1, PEX10, PFKFB2, PFKP, PHPT1, PHRF1, PHTF2, PIAS1, PIEZO1, PILRA, PIP4P1, PKP3, PLA2G12A, PLCB2, PLEC, PLEKHA1, PLEKHG3, PLK3, PLXNA2, PLXNB1, PMP22, PMS1, PNPO, POMT1, PPDPF, PPP1R13L, PRDM16, PRICKLE2, PRRG2, PSMB5, PSMB9, PTH1R, PTK7, PTPRJ, PTPRN2, PTPRS, PTRH2, PXDN, QRICH2, RAB11FIP4, RAB5C, RAMP1, RARG, RASA3, RASAL3, RASGRF1, RBBP6, RCCD1, RELN, RFX1, RFXANK, RGL2, RNASEK, RND2, RPAP1, RPL3, RPL37A, RPS3A, RPS6KA2, RPSA2, RPTOR, SACK1C, SAMD15, SARDH, SAXO4, SCD, SCLY, SCN3B, SDC4, SEBOX, SEC14L1, SEMA3G, SENP6, SERINC3, SERPINB1, SETD1A, SETD2, SETD6, SF3B3, SGF29, SGSM1, SH3PXD2A, SHISA2, SHISA7, SIX1, SIX5, SLA, SLC12A4, SLC12A7, SLC17A9, SLC23A2, SLC23A3, SLC25A47, SLC26A6, SLC2A7, SLC30A3, SLC30A4, SLC39A7, SLC7A9, SLC8A3, SLIT3, SMARCD3, SMIM43, SMTN, SMTNL2, SMURF1, SNAPC4, SNPH, SNX14, SNX27, SOFU1, SPAG16, SPG7, SPNS2, SPSB3, SPSB4, SPTBN1, SRD5A1, SRL, SRPK2, SSBP4, ST3GAL6, ST8SIA5, STARD7, STX4, STYK1, SURF4, SYCE2, SYPL2, TADA1, TAS1R3, TBATA, TBC1D16, TCERG1L, TCF21, TEAD2, TECPR2, TEDC2, TEDDM1, TEKT4, TENM4, TFCP2, TFPI2, TIMM17A, TIPE3, TMC8, TMCO6, TMEFF2, TMEM114, TMEM127, TMEM150A, TMEM175, TMEM198, TMEM51, TMEM52, TMEM79, TMPRSS13, TMPRSS6, TNFRSF13B, TNFRSF4, TNK2, TNS3, TNXB, TOLLIP, TP53, TRAM1, TRIM27, TRIM29, TRIM33, TRIM45, TRIM62, TRMT61A, TRPS1, TSEN2, TSNARE1, TSPAN33, TTC22, TTC32, TTC38, TTLL12, TTLL6, TYW2, UBXN1, ULK2, UPF1, USP42, USP7, UST, VARS2, VASN, VPS37D, VPS4B, VSIR, WBP1L, WDR53, WDR59, WDR81, WHRN, WSCD2, WWP2, XKR6, XXYLT1, YWHAG, ZBTB45, ZC3H7B, ZCCHC14, ZDHHC14, ZFYVE21, ZFYVE28, ZNF362, ZNF541, ZNF696, ZNF764, ZNF875, ZNRF1
Column: 13148_2018_543_MOESM1_ESM.xls-ST4-Unnamed_3

Genes (6): BSND, FNDC7, FOXK2, FUBP3, OCA2, PBX1
Column: 13148_2018_Article_543.nxml--Ref_Gene
Caption: all six probes, higher levels of NE were associated with increasing methylated beta-values (Table **2**)  Association between NE and DNA methylation (p value < 1.48 × 10−7 from pan-ethnic and/or ethnic-specific analyses)*P valueFNDC7BSNDPBX1–FUBP3FOXK2

Paper: PMC6108111
